Paper: PMC11283044
Source: Rummagene, which extracts columns of genes from supplementary tables. Genes are given as human symbols even where the study used another organism, and not in the table's order.

Column: main.nxml-Table_3-Candidate_genes
Genes (8): CLEC16A CTSH DLK1 GLIS3 IFIH1 INS PTPN2 TYK2
